Source: Rummagene, which extracts columns of genes from supplementary tables. Genes are given as human symbols even where the study used another organism, and not in the table's order.

Genes (229): ACTN4 ADAMTSL2 AGRN AK8 ALX3 AMDHD2 AMIGO3 AMN ANKRD11 ANKRD13B AP2B1 APCDD1 APEH ARID1B ARMC9 ARRB2 ASIC1 ASPHD1 ATM ATP5PF BAG3 BCAN BCL2L10 BFSP2 BOLA1 BRD2 BRD3 BTN2A1 C6orf132 CADPS2 CAMSAP3 CAPZA1 CCDC121 CCDC177 CCDC190 CCP110 CDK18 CDK6 CDYL CERS4 CKAP5 CLDND1 CLPTM1 CLYBL CNMD CNOT6 COL13A1 COL23A1 COL25A1 COPZ2 CREB3L1 CRHR1 CRIPTO CSNK1D CSNK2B CTSZ CTTNBP2NL DCHS2 DDX55 DEAF1 DENND1B DESI1 DMTN DNAJC21 DNAJC3 DNPH1 DOC2A DPPA5 DTNB EEF1B2 EPB41L1 ERC1 ERCC3 FAM228A FASTKD2 FBXL5 FBXO17 FBXO46 FEM1B FIGNL1 FKBP1B FOSL2 FUT4 GAL GAS2L2 GBE1 GIPC2 GLUD1 GPRC5C GPSM3 GRB2 GRM8 GTF2A1 HAX1 HMGCS1 HOXC11 IER3 IKZF5 IMPDH1 ITGA2B ITPKA JADE1 JAZF1 KATNBL1 KCNJ9 KDM4B KRT77 LEMD2 LRIF1 LRMDA LTK MACROD1 MAPK13 MAT2B MB MEX3A MGAT5B MIB1 MIER1 MLLT3 MMEL1 MOCOS MSC MT1M MTCL3 MYBPC2 MYO5A NADK2 NFKBIL1 NICN1 NKAPL NOD2 NOTCH4 NPDC1 NSD1 NUP58 OBSCN OTP PAFAH1B2 PARD3B PCNX4 PDZD7 PER3 PEX10 PKN1 PLAC8L1 PLEKHA6 PLOD2 POLK POLR2E PPFIA1 PPFIA3 PPP1CA PPP1R3G PRDM4 PRICKLE1 PRPS1L1 PRR4 PRRT4 PRSS23 PRSS36 PSRC1 PTGDR2 PTPRN2 PZP RAB12 RAB33B RAB40C RAB5B RALBP1 RASGRF2 RASSF5 RBM24 RBM39 RFTN1 RNASEH2C RNPEPL1 RYR2 SAFB2 SCIN SCN4A SENP2 SHANK3 SHROOM1 SLC24A4 SLC2A1 SLC6A2 SLC6A4 SMIM24 SMPD3 SNED1 SPEG SRP72 STEAP2 SUN1 SYNGAP1 TBC1D15 TEAD4 TELO2 TENT5C TFDP1 THAP6 TLE1 TLX2 TMEM243 TNIP1 TNK1 TOMM40 TRIM36 TSPAN2 UBE2Q2 UGDH UPF1 UPF2 WDR48 YARS2 YWHAQ ZC3H14 ZC3H4 ZCCHC14 ZFTRAF1 ZMYM2 ZNF16 ZNF281 ZNF396 ZNF69 ZNF770 ZNF837 ZPBP2
Column: 13293_2015_29_MOESM2_ESM.xlsx-Additional_file2-Unnamed_2

Genes (9): ANKRD11 MACROD1 NOTCH4 NSD1 PEX10 PTPRN2 SUN1 TFDP1 TSPAN2
Column: 13293_2015_29_MOESM2_ESM.xlsx-Additional_file2-Unnamed_6

Genes (10): AP2B1 ARID1B COL25A1 HAX1 KRT77 NICN1 PRR4 RFTN1 RNASEH2C TLE1
Column: 13293_2015_Article_29.nxml--First_set
Caption: sex differences in DNA methylation were observed at 292 CpG sites (nominal p < **1**)  Top 20 autosomal CpG sites with significant sex differencesUCSC RefGene nameRFTN1WBP11P1KRT77ARID1BLOC644649COL25A1HAX1B3GNT1NICN1AP2B1TLE1PRR4RNASEH2C

Genes (154): ADAMTSL2 AGRN AK8 AMDHD2 AMIGO3 AMN ANKRD11 ANKRD13B ARID1B ARMC9 ATP5PF BAG3 BCL2L10 BFSP2 BHLHA9 BRD2 C6orf132 CAPZA1 CCDC121 CCDC177 CCDC190 CDK18 CDK6 CERS4 CLDND1 CLPTM1 CLYBL COL13A1 COL18A1 COL23A1 COL25A1 COL2A1 COPZ2 CREB3L1 CSNK1D CTSZ CTTNBP2NL DDX55 DEAF1 DESI1 DNAJC21 DNPH1 DOC2A EEF1B2 EPB41L1 ERC1 FASTKD2 FBXL5 FBXO17 FHAD1 FIGNL1 FKBP1B FOSL2 GARIN5B GAS2L2 GBE1 GIPC2 GLUD1 GPRC5C GPSM3 GRB2 GRM8 GRWD1 GTF2A1 HAX1 HOXC11 HOXC4 IER3 IMPDH1 ITGA2B ITPKA JADE1 KATNBL1 KRT77 LEMD2 LRIF1 LRMDA LTK MACROD1 MAPK13 MB MEX3A MIER1 MYBPC2 MYO5A NADK2 NCAPH2 NFKBIL1 NICN1 NPDC1 NSD1 NUP58 OTP PAFAH1B2 PARD3B PDZD7 PER3 PEX10 PLAC8L1 PPFIA3 PPP1R3G PRDM4 PRICKLE1 PRR4 PRRT4 PSRC1 PTPRN2 PZP RAB33B RAB5B RASGRF2 RBM24 RBM39 RFTN1 RNASEH2C RNPEPL1 SCIN SCN4A SHANK3 SHROOM1 SLC4A11 SLC51A SLC6A2 SLC6A4 SMPD3 SPEG SRP72 STEAP2 SUN1 SYNE4 TBC1D15 TEAD4 TELO2 TENT5C TFDP1 TLE1 TLX2 TMEM243 TOMM40 TRIM36 UBE2Q2 UGDH YARS2 YWHAQ ZC3H14 ZCCHC14 ZFTRAF1 ZMYM2 ZNF16 ZNF281 ZNF396 ZNF69 ZNF770 ZPBP2
Column: 13293_2015_29_MOESM1_ESM.xlsx-Additional_file1-Unnamed_2

Paper: PMC4480901
